Paper: PMC6358611
Source: Rummagene, which extracts columns of genes from supplementary tables. Genes are given as human symbols even where the study used another organism, and not in the table's order.

Column: 41398_2018_354_MOESM1_ESM.docx-2-Gene_Symbol_N_20
Caption: (mother side), parents and 8 children, referred to the Behavioral Neurogenetics Center with suspected 22q**1**  Supplementary Tables
Genes (21): ARVCF, CDC45, CLDN5, CLTCL1, COMT, CRKL, ESS2, GNB1L, KLHL22, LZTR1, MED15, MRPL40, PI4KA, PRODH, SCARF2, SLC25A1, SNAP29, STATH, TBX1, TXNRD2, ZDHHC8

Column: 41398_2018_354_MOESM1_ESM.docx-3-Gene_symbol
Caption: (mother side), parents and 8 children, referred to the Behavioral Neurogenetics Center with suspected 22q**1**  Supplementary Tables
Genes (52): ACSF2, ACTN3, AGAP4, BNIP5, BNIPL, CACNA1S, CAPN8, CARD8, CFAP74, CYP2A7, DCANP1, DISC1, DOK3, ERBB2, FAM170A, FNBP4, GEMIN4, KRT13, KRT32, KRT40, LRTM3, MASP2, MPRIP, MTUS1, MUC16, NADK, NINL, NME4, OR2T33, OR5B3, PABPC4L, PCARE, PER3, PHC1, PLEC, PLXNA3, PRAG1, PTCHD3, RERE, RIGI, RIOK2, SIGLEC12, SLC22A25, SLC28A1, TBX10, TRIM49, TSGA10IP, TTC24, ZNF169, ZNF404, ZNF45, ZNF607

Column: 41398_2018_354_MOESM1_ESM.docx-4-Gene_symbol
Caption: (mother side), parents and 8 children, referred to the Behavioral Neurogenetics Center with suspected 22q**1**  Supplementary Tables
Genes (29): ACOT8, AMACR, ARHGAP40, BPIFA2, CELA1, CPNE1, CYP4F8, DCHS2, DMD, DOCK11, ERO1B, FDFT1, IL17RC, LILRB5, MAPK8IP1, NCOA3, OGFR, OR4B1, OR51B2, OR6C76, PKD1L2, PKD1L3, PRSS48, PRSS55, RBM23, RIPOR3, SPINT4, ZNF337, ZNF493

Column: 41398_2018_354_MOESM1_ESM.docx-5-SZ_risk_genes_in_22q11_2DS_Current_study
Caption: (mother side), parents and 8 children, referred to the Behavioral Neurogenetics Center with suspected 22q**1**  Supplementary Tables
Genes (43): ACOT8, ACSF2, ACTN3, AGAP4, AMACR, ARHGAP40, BNIP5, BNIPL, BPIFA2, CACNA1S, CARD8, CELA1, CPNE1, CYP2A7, CYP4F8, DCANP1, DCHS2, DISC1, DMD, DNAH7, DOCK11, DOK3, ERBB2, FAM170A, FDFT1, FNBP4, GEMIN4, IL17RC, LILRB5, MAPK8IP1, MASP2, MPRIP, MTUS1, MUC16, NADK, NCOA3, NINL, NME4, OGFR, OR6C76, PCARE, RIGI, RIPOR3

Column: 41398_2018_354_MOESM1_ESM.docx-5-SZ_risk_genes_in_22q11_2DS_Case-control_study_Merico_et_al_2015
Caption: (mother side), parents and 8 children, referred to the Behavioral Neurogenetics Center with suspected 22q**1**  Supplementary Tables
Genes (16): ACSM5, ACTN4, CARD6, CPNE3, CTCF, DCHS1, DNAH6, DOCK4, DPP9, GEMIN5, IL17RB, ITSN2, MAPK8IP1, PEX5, PTPRG, TRAP1

Column: 41398_2018_354_MOESM1_ESM.docx-5-SZ_de_novo_mutations_Familial_studies_Xu_et_al_2011_Gulsuner_et_al_2013_Guipponi_et_al_2014_Fromer_et_al_2014_McCarthy_et_al_2014
Caption: (mother side), parents and 8 children, referred to the Behavioral Neurogenetics Center with suspected 22q**1**  Supplementary Tables
Genes (18): ACOT6, ARHGAP11A, BNIP5, CACNA1S, DCANP1, DCHS2, DMD, DNAH6, ERBB2, GEMIN5, GNB2, HLA-C, ITSN1, MAPK8, MASP2, MIOS, SPICE1, USP7

Column: 41398_2018_354_MOESM1_ESM.docx-5-SZ_risk_genes_Case-control_study_Purcell_et_al_2014
Caption: (mother side), parents and 8 children, referred to the Behavioral Neurogenetics Center with suspected 22q**1**  Supplementary Tables
Genes (13): ANXA5, ARPC3, BNIP5, DBNL, FKBP8, HLA-C, HSPB1, ITSN1, MAPK8IP1, MPRIP, RHOBTB2, TRAP1, UBC

Column: 41398_2018_354_MOESM1_ESM.docx-5-ASD_de_novo_mutations_Familial_studies_Iossifov_et_al_2012_ORoak_et_al_2012_Neale_et_al_2012_Sanders_et_al_2012
Caption: (mother side), parents and 8 children, referred to the Behavioral Neurogenetics Center with suspected 22q**1**  Supplementary Tables
Genes (18): ACTN4, AGAP2, ARHGAP30, CACNA1S, CELA1, DCHS1, DISC1, DNAH7, GNA11, ITSN2, KRT80, MUC16, NF1, PRKCA, PSMG4, RIPOR3, RUVBL1, TUBG1

Column: 41398_2018_354_MOESM1_ESM.docx-5-SZ_associated_genes_NCBI_data
Caption: (mother side), parents and 8 children, referred to the Behavioral Neurogenetics Center with suspected 22q**1**  Supplementary Tables
Genes (13): AMACR, ANXA5, CNTN4, CPNE3, DISC1, DMD, DOCK4, ERBB2, GNB2, HLA-C, ITSN2, OR6C76, VAPB

Column: 41398_2018_354_MOESM1_ESM.docx-6-Unnamed_1
Caption: (mother side), parents and 8 children, referred to the Behavioral Neurogenetics Center with suspected 22q**1**  Supplementary Tables
Genes (14): ACTL7B, ANKHD1, CAPN11, EXOC4, G3BP1, KRT20, MPDZ, PLEC, PLXNA2, PRAG1, PRSS38, PTCHD3, RPGRIP1, SCMH1

Column: 41398_2018_354_MOESM1_ESM.docx-6-PABPC4L_1
Caption: (mother side), parents and 8 children, referred to the Behavioral Neurogenetics Center with suspected 22q**1**  Supplementary Tables
Genes (15): ACTL7B, CBX5, CLEC3A, CLTCL1, CRKL, CUL3, HSPA8, LZTR1, PHC2, PLXNA1, PRSS38, STX3, USF2, ZDHHC5, ZNF607

Column: 41398_2018_354_MOESM1_ESM.docx-6-Unnamed_5
Caption: (mother side), parents and 8 children, referred to the Behavioral Neurogenetics Center with suspected 22q**1**  Supplementary Tables
Genes (20): ARVCF, CLDN5, COMT, DGCR2, DGCR8, ESS2, HSPA5, MED15, PER3, PI4KA, PLEC, PLXNA2, PRODH, RANBP1, RERE, RTN4R, TBX1, TRMT2A, UFD1, ZDHHC8
